Source: Rummagene, which extracts columns of genes from supplementary tables. Genes are given as human symbols even where the study used another organism, and not in the table's order.

Genes (5): C3, C6, C2, C4A, C5
Column: 12871_2026_4064_MOESM1_ESM.docx-4-Unnamed_0; 12871_2026_4064_MOESM1_ESM.docx-5-Unnamed_0

Paper: PMC13644145
